Paper: PMC11997823
Source: Rummagene, which extracts columns of genes from supplementary tables. Genes are given as human symbols even where the study used another organism, and not in the table's order.

Column: bmjophth-10-1.nxml-Table_2-Gene
Genes (14): APOE ARMS2 C2 C3 CCN2 CFB CFH FZD4 HTRA1 KDR NRP1 PLA2G12A POLR1C VEGFA
